Paper: PMC11996870
Source: Rummagene, which extracts columns of genes from supplementary tables. Genes are given as human symbols even where the study used another organism, and not in the table's order.

Column: jci-135-177599-s264.xlsx-Supplementary_Table_2-Unnamed_8
Genes (593): TCF7L2, SMTN, EEIG1, NXN, ADGRA2, EDNRA, ETS2, VGLL4, NXPH3, SSH1, TMEM187, SH3PXD2A, GSN, TINAGL1, ACTG1, SUN1, PIK3R1, ITM2B, ID3, STAT5A, SOS1, ESR1, CYTH1, IDI1, PI4KB, IL10RA, NDUFAF5, MAL2, STK17B, GAPVD1, NR2F1, PRDM8, TMEM131L, AGPAT1, PPP1R15B, ARHGEF17, PDGFRB, MICALL1, FKBP2, PPP2R1B, DUSP4, THPO, TRA2B, EEF2K, CPT2, SMAP2, CCL27, PRRX1, MT1E, SNTB2, ELK3, TMEM200B, SPARCL1, WDR26, PRSS2, SKI, LIMK2, CPQ, OSBPL5, LRRC32, BRD4, TEAD1, BDKRB1, COL1A2, HRH1, VDAC1, SNED1, SCARB2, ARF6, MTCL2, ROR2, EML1, COL5A1, CDK9, HS1BP3, LZTS2, CFLAR, AXL, TYROBP, SAMD4A, SLC29A1, SIN3A, CIZ1, DCAF5, NECTIN1, NACC2, SYNGAP1, NFIC, MAMDC2, CHD2, FBXO31, SDCBP2, LHFPL2, IKZF2, CSRNP1, IFT43, IFI35, SRRT, PRICKLE4, SASH3, SMOC2, CCN6, PLXNA2, H4C5, JPH2, CLEC2D, CLMP, PDHB, SLFN14, TRIB1, SLC44A3, IL16, DNAJB6, WFS1, BCAR1, CYTIP, ATOH8, INPP5D, SCGB1A1, TMEM120A, DAD1, LOC728392, DAB2, ATP5PD, CBX7, LONRF1, CUBN, DEAF1, KLF12, HSPB7, WDR90, GNG8, KCTD10, EXT1, CAPZB, GSE1, KANK1, CLP1, CAV2, LENG8, MGAT2, LONRF2, SETBP1, IFITM3, THBD, OAF, PLEKHH3, CASZ1, NRP2, STK17A, DLC1, PPP1R12C, NAPA, PKM, STARD9, VOPP1, RAC1, CD84, RHBDD1, LIMK1, MAP3K6, ZNF516, IKZF1, SKIDA1, RUNX2, PLEKHF1, RASL12, DMPK, SP1, SH3BP5, PRDM11, MXRA8, RUSC2, C1QTNF7, SLC47A1, OVCH1, SYNPO2, GBA2, GPR174, ST7L, NT5E, USP3, KLF9, HAND2, STARD13, RASA3, SLAMF1, CEP295NL, GTF2IRD1, CCDC80, ABL1, NECTIN4, RARA, SLC39A14, C1D, PKIG, MECOM, ZNF219, LAPTM4A, PARVA, SPTBN1, ENO1, CTSD, STK3, TMEM119, GEM, ZNF366, VASN, TBX2, ACTA2, ARHGAP23, BOC, FGFR1, MXRA7, TES, CLDN1, BCLAF1, MEF2D, SMARCD2, PPP1CB, PHLDB2, ANGPTL2, NBPF9, TSPAN9, DIXDC1, ACOX1, FSTL1, LRFN5, TCF21, CXCR4, RAB3IL1, CLIC4, RNF41, KLF4, PHF2, IER5, TECR, GAPDH, TMEM167B, ARHGAP28, SOCS2, LRRC8A, PDLIM2, TPM1, LRRC41, AGAP3, FOXO1, VEZF1, COL15A1, MYO1C, MRTFB, UBE2R2, EPHX1, YBX3, ZBTB17, ABI3BP, RAB23, RHOF, SLC40A1, C11orf96, TMSB10, SPC24, SRP9, COPZ2, MICAL2, RASSF5, TMEM239, ARHGAP1, LCP2, TRMT61A, BHLHE41, SERPINB13, ADAMTSL4, IRS1, ZCCHC24, SOX13, APOLD1, NFKB1, METTL14, TRAK1, SVIL, WDR1, NXNL2, GNA12, SSBP3, ARHGAP25, SHISA4, UQCC3, SHISAL1, DPYSL2, FXYD6-FXYD2, GRK5, SRA1, ZMIZ1, SIT1, PTPRC, LYRM1, ME3, LAMA3, MAPKAP1, STK35, INAVA, HSPB8, KIRREL1, CHST3, KRT78, SORBS1, CUEDC1, COL6A2, CALD1, PRSS23, LYVE1, FAABTP, AAK1, ARID5A, CDRT4, EFEMP1, RXRB, GADD45A, SNX9, EPS15L1, CD79A, BAG6, DDAH1, LMO4, NECTIN2, SYPL1, RDH5, ADCY7, SENP6, RERE, S100A7, RAB11FIP4, PIM1, CRADD, CTNS, PRRC2B, HNRNPL, SASH1, EVL, LAD1, CDC42EP2, CHRNB1, OAZ1, MLXIP, PIGT, ZCCHC2, TRIOBP, COL4A1, CDC42SE2, CDC7, KMT5A, SYNPO, DST, ABCA1, CAVIN3, PIP5K1C, ENAH, PPP1R9B, LCAT, ZC3H4, FABP12, WDR81, ZNF217, ILK, CEBPD, ARHGAP17, S100A12, REEP3, LDB1, ITGB1BP1, COPS8, NR2F2, AGO2, RIN1, PYGM, MASP1, KLHL29, SMCO1, AKAP13, RNH1, CENPT, KDM4C, S100A14, NMT1, CRISPLD2, TNNC2, TBC1D1, DLGAP4, RAP2B, BIN1, WBP1L, FYB1, XYLT1, PLXND1, DPYSL3, C1orf56, EFNA1, TGFBR3, RBM14-RBM4, CYB5D2, PEX2, ANKRD40, KLHL26, EMILIN1, GRHL2, GJB3, METTL24, FYN, HSPA6, FLNC, TMEM43, ZC3HAV1, H4C11, CRCP, BAG3, TRAF3IP2, TEF, CTDSP2, PARP14, PATL2, TACC2, OPTC, SEPTIN9, SYNE3, TSKU, GSR, DAAM1, TNFAIP8, CSTA, TNXB, TWIST2, PITPNM2, LRRFIP1, GYPC, NR4A1, FOXP1, MCAM, EBF1, PREX1, MAP3K14, MAN1C1, ITPR1, MPG, ATP1A1, MEPCE, PTTG2, MYOF, ORM1, TLE2, KLF2, FHL1, FILIP1L, ARHGEF10L, ANKRD10, SLC7A5, CHD9, IER2, ZNF436, FAM9C, FGF7, MYH11, ADAMTS2, ADGRG1, GPR183, IGFBP5, JUP, CDH26, ELF1, H2AC21, PHLDB1, PDZD8, TPM2, SLCO3A1, SP110, YAP1, LGMN, HSPB1, PLEKHM2, GNAI2, SETD5, CCN5, SALL1, ANXA4, CYP1B1, SFMBT2, THBS1, SERPINH1, RHOBTB1, CD44, FOXK1, HSPG2, PLSCR3, NID2, SOCS3, NEDD9, FIGN, MASTL, SACK1A, TSHZ1, FZD4, PPP1R10, AFF1, CLCN6, NUFIP1, MTCH1, INHBC, IKZF3, DDR2, LGALS1, DHRS13, FBLN1, NUMBL, BMERB1, H2AC4, RBFOX2, NBL1, CHSY1, TMSB4X, HOXD11, NCOR2, CDKN2A, GUCY1A1, IRF2BP2, NUAK1, JAML, FBN1, ZBTB12, PERP, PPM1F, EHF, DAB2IP, MBNL2, CTXN1, EPDR1, PPP1R12B, UNG, G6PC3, TACC1, PKDCC, ASXL1, COL16A1, MPRIP, EVI2B, PACSIN2, BICRA, ITGA4, ITGA1, RFX2, DCPS, NMNAT2, AMIGO2, NFIX, IKZF4, HIF1A, IQSEC1, SPEG, HIPK3, DENND2A, MCFD2, LBR, ATP2B4, GRK2, ZNF655, C6orf89, COL6A3, GJC1, MATN2, SOWAHC, DNAJA1, SPATA6L, CELF2, SEMA4B, EIF5A, WBP4, KLHDC7B, PPP1R18, RUNX1T1, CUL9, SH3PXD2B, CIITA, RTN3, ZNF462, AOAH, PLPP3, ACVRL1, CALHM2, SNCG, PCDHGC5, KRT80, PXDN, ZNF608, DALRD3

Column: jci-135-177599-s265.xlsx-Fig_3-Detail
Genes (150): AGO1, NFE2L2, HDAC1, ATF2, ETV4, SIN3A, SP1, NR2F6, SRSF4, EP300, DPF2, MTA1, NFIB, PCBP1, MTA2, SAFB, GABPA, XRCC5, RB1, CEBPB, ZNF687, HNF4A, YY1, USF1, POLR2G, ATF7, BCL3, ATF3, EZH2, NCOR1, NR3C1, HNRNPK, SKI, IKZF1, EBF1, ELF1, SREBF1, MNT, KDM4A, HNRNPH1, TAF1, GATAD2A, RAD51, BRD4, FOXA2, CLOCK, PHF20, REST, FOXA1, CHD4, ZHX2, STAT3, RFX1, TFAP4, ZNF143, PBX3, ZMYM3, HES1, MXI1, KDM1A, ARID1B, U2AF1, MYC, GMEB1, SIX5, RAD21, RBM39, MAX, MGA, FUS, BHLHE40, GATA2, FOS, PHF8, PCBP2, SMC3, GATAD2B, KDM5A, SMARCE1, ZBTB33, PTBP1, ARID3A, BMI1, TBX21, ZKSCAN1, HNF1A, MBD2, TAF15, ZNF217, ZNF592, ESRRA, SIN3B, FOSL2, NRF1, GATA4, ZNF444, PRPF4, NR2F2, TBP, SUZ12, TCF12, ETS1, ASH2L, HDAC2, MAFF, TRIM28, RXRA, GATA3, TCF7, CTCF, MEIS2, FIP1L1, RBFOX2, TAL1, SAP30, ZBTB2, RNF2, ARNT, HNF4G, TBL1XR1, UBTF, CTBP1, RBM22, MAFK, HNRNPL, PKNOX1, E2F6, JUN, AGO2, L3MBTL2, POLR2A, CREB3L1, EGR1, FOXK2, ZFX, TCF7L2, ZNF24, ESR1, ZBTB40, SOX13, CREB1, CBFA2T3, ZBTB7A, RBBP5, HNRNPLL, TBX3, CREM, FOXP1, JUND, MEF2B
